Paper: PMC11978899
Source: Rummagene, which extracts columns of genes from supplementary tables. Genes are given as human symbols even where the study used another organism, and not in the table's order.

Column: 41598_2025_Article_95855.nxml-Table_1-Function_name; 41598_2025_Article_95855.nxml-Table_2-Function
Genes (6): F11, F2, F3, F5, F7, F9
